Paper: PMC8971511 (part 4 of 6)
Source: Rummagene, which extracts columns of genes from supplementary tables. Genes are given as human symbols even where the study used another organism, and not in the table's order.

Column: 41392_2022_905_MOESM15_ESM.xlsx-shA1_72hvsshA1_0h_RI-geneSymbol
Caption: 5’ ss exon (A5E), mutually exclusive exons (MXE), and retained intron (RI) (Supplementary Fig. S**2**)  Supplementary Table 2 RNAXXXseq
Genes (2035): PLXNB2 WDR11 SMTN NF2 RNF214 MDK SASS6 LMNA STX10 PHF19 UBL5 ID1 MPPE1 ANKRD13B TCF3 ACAA1 DCTN1 SERAC1 SNX15 CCNB2 GPS1 ITPRID2 CTDNEP1 FBXW10 PPIL2 RELA METTL23 GMPPA WRAP73 EIF4G1 PHKG2 H2AZ1 EXOC7 ALDH16A1 EXOSC9 KRT15 IRF5 CCNK PCDHA13 TFAP2A IRF3 NR1H2 CNPPD1 SETD6 YIPF3 TUBA4A WBP1 IL11RA EIF3B ASPSCR1 MTA1 PER1 CYBA NBEAL2 TMEM80 BCO2 FSCN2 CARS1 ACBD4 ILKAP YIF1B ANKRD54 IRF9 OAZ1 RBMX UNC50 ARTN POLM DAP3 CEACAM19 NEURL4 SREBF1 CTSA IMPDH2 USF2 HARS1 GOLGA2 ZNF711 FAM3A DDX11 LIN37 BTNL9 GAPDH ARHGAP32 CERS4 TNK1 CPT1B RACK1 MBD1 STARD3 RHBDF2 RPS28 ACTR3 HLA-C ARL2 ADAM17 SEC14L2 RHOC PIP4P1 CCDC24 DUS3L HAGHL COX4I1 PRICKLE3 MFF GTF2H2 RNASEH2B RBM3 ELMOD3 CYB5D1 YWHAB ZNF232 RNASEH2A NABP2 TRIP10 ASCC2 SPSB3 NGDN SLC33A2 POLR1C NR2C2AP RPSA USP16 TMEM184A STAT6 RCHY1 HCN3 WDR55 CERT1 ZNF419 DFFB UCHL1 SPAG5 TPM1 CCAR2 ZGPAT PLCD1 NME3 SRSF4 HNRNPH3 CDK10 EIF4A2 ALAD B4GALT3 NUDT22 PPP2R2A UBA5 CD164 IZUMO4 RBM5 TIMM21 RPS27L PTPN21 CHCHD5 DET1 OTUD5 SLC37A4 STX16 CIZ1 RPS6KL1 AKR1C2 SLC29A1 CWC25 POLR2G BRAF SLC35B1 MUS81 JAG1 KRT18 EIF3D FAM50A MIB2 SNX17 CDIPT E4F1 HDGF VPS26C PRRT3 OTUB1 HEXD APBB3 NARS1 HSPH1 TPCN1 PINK1 HDAC1 USP14 SELENOM CAPG CYP4V2 TBCE RMND5B DDX3X ESPL1 MAP4K2 NT5C3B MFN1 RAB34 TAF15 TP53 CDC42SE1 EDC4 MVD FN1 SLC25A3 MMS22L CENPV GSDMD RRAS MICU2 CASKIN2 TATDN1 BMI1 RHBDF1 PML ABHD17A COPS6 NUCB1 UBQLN1 ANKLE1 ESYT1 SPG7 DEF8 FADS3 RPS7 ZNF311 PPIA NOMO1 LAMA1 HIP1R NRBP2 ANKS3 POP5 PTCD3 LRTOMT EEIG1 C1orf174 ACTG1 STXBP2 ITGA5 ABHD14A-ACY1 WDR6 DPH1 ZNF7 P2RX6 HID1 CSK EFCAB7 TOP3B ASXL1 RPL4 TCF25 COPG1 FBL EXOSC8 ABCB6 RPAP1 ICOSLG TTC8 SLC25A18 WDR62 DARS2 SLC33A1 TMEM208 C21orf58 OSGEP NAGPA PEX1 RPS2 ZCCHC8 TNFRSF25 MUTYH DHPS SLC3A2 C1orf35 SLC5A6 RPS6KB2 FGD3 NIT2 MLX ST7L PRMT2 PARP1 PHAF1 DHRS13 CORO1A GTF2F1 GPS2 PRRC2A JMJD7-PLA2G4B COPS5 PHF12 MDGA1 PLCB2 ILF2 TMUB2 CERS2 PDHB MITD1 PLEKHN1 KDM5C DYNLL1 ZSCAN25 CLPTM1L ADARB1 RPS26 BACC1 B4GALNT4 VDAC2 TJP2 TIMCC VPS13D PIGO SCYL1 SH3TC1 POMGNT1 ACAD11 HLA-A PITRM1 RPRD1A ZC3H11A ARHGAP33 USE1 RPS15 KLHL21 ZDHHC4 COL9A3 DRC4 SBF1 ARHGEF16 HFE ABCC3 DDX27 L3MBTL2 KRT8 TRIM14 PARP9 CTC1 PIAS3 USP39 OSGEPL1 TONSL ARAP3 HECTD3 ANK3 PIGS EFTUD2 RAD52 RNASEK RAPGEF3 TPRN COQ8A RELT EMG1 CYP27B1 OS9 SLC26A6 THADA IRAK1 ANXA4 SPIN3 COASY DENND4B SSR2 MTMR11 TMEM98 TARDBP HNRNPH1 ETV4 ABL2 NUCLEOLIN DUSP28 MRPL55 MAP2K2 MFSD8 UBE2T NKTR BDNF TNS3 EHMT2 TCF4 DHX57 EOGT PSMC3IP TAF1D PSMD12 MAT2A KLHDC2 TMEM234 RAB15 SCARB1 CDC23 RPL37A GNL3 IFT122 ECI2 SPATA7 ARHGAP35 CNOT3 TMEM33 GLG1 TYMP HDAC7 ASTN2 SLC22A5 SETD4 CBARP CSRP1 HADH MAEA PIGT PSMA4 PRX NMRK1 ITSN1 EGFL8 BSDC1 SIGMAR1 PTBP1 SLC17A9 WDR46 TMEM161A HMG20B CRACR2B CXCL3 KDM5D KDM3B ZNF446 GRN PPP4C RPL23 CYTH2 RGL3 FAHD2B TSC1 NOL8 LEMD3 RNF215 EFEMP1 ABTB1 SSRP1 AMD1 ITGB4 IFT172 PPM1F RNF213 CALCOCO1 CCDC9B METTL2B ESYT3 KCNK7 ILF3 KAT6B SHISA5 THAP7 NSMCE1 GPD2 EIF2A ISYNA1 PTMA EHMT1 BCKDHA RPS11 INTS11 C1QTNF12 DHX38 DBNL HDAC6 MCM3AP CDK11A UQCRQ DDX46 RPL30 PABIR3 HNRNPA1 PDXDC1 MLXIPL PLD3 GALT MBD6 PAQR6 HSD17B4 DVL3 ABCG1 PSMC1 RPL13 PRR14 DECR2 SHPRH SLC4A2 C1orf159 ALG10 CEP131 RAB3IP P3H1 CSNK1G2 LTA4H RPL9 GGA3 LIG3 IL17RC METTL3 PLSCR1 VCP ATP13A2 STK40 ERCC3 IFT140 MARF1 LRRC57 ECH1 STK11 IFT22 FAF2 RIOK1 ATRX SCARB2 USP11 PTPRN RPP21 DNAJB12 SLC41A3 FSTL3 GORASP1 PKN1 MLF2 GIGYF1 CFAP298 SRA1 ADCK5 RNF40 COQ10A TIMELESS FARSA PFKL DCAF11 IRF7 ACD VIM ADGRB2 ZFAND1 EPB41L2 IFT43 PCNX2 KRTCAP2 UBA52 MICALL2 RPS16 CEP350 MAP7D1 MCOLN1 DDX55 MXD3 CCDC150 EEF1A1 BBS2 PDZD11 SUPT6H SLC2A4RG REV1 SAMHD1 C8orf33 CCT8 DUS1L MYL6B ZNF789 CD274 TMEM147 BAX TRA2A BAZ2A FLII PTPN6 MAPK7 UBR1 MCRS1 GPAA1 C1R MED25 PLPP5 ARMC10 MLST8 STARD3NL CDK20 RANBP1 KRT80 RBM8A PREB RABGGTA IFT80 NSD1 ALDH3A1 NTRK1 CDCA7 PSMD4 SNX27 PLEKHH2 RBM25 TAPBPL PDIA2 PELP1 LPCAT3 TROAP EPC1 POMT1 CREB3L4 NDUFS2 SLC25A39 RC3H2 PAXX RPLP1 KAT8 MPV17 KIFC2 MAGIX U2AF1 GCH1 EFHC1 FHIP2B ZNF655 EEF2KMT PITPNM1 CARS2 TMEM107 MAMDC4 UNC45A RIPOR1 GRK2 HTRA2 RPL18 ZWINT RFNG NMRAL1 CDK16 ANKZF1 PIN1 TM7SF2 SLC4A11 SBNO2 PLEKHA1 TNFAIP2 QKI TSPAN31 DNAJC4 MPDZ FXR1 STX18 GSTP1 PTTG1 TAP1 UBXN1 GSAP AMDHD2 TCF7 RPL14 LYPLA2 SAMD9L MCM7 TUBB6 NAGA FBF1 DLG1 PSMD8 SRSF7 PHPT1 ABCF3 SLC27A1 TBCA WDR12 NCKAP5L SARM1 JTB AKT1 GSS ZNF10 CDIN1 DDX51 HMBS DENND6B CENPX ATG4B DPAGT1 TFR2 MICAL1 SLC25A37 B9D1 PTGR2 CCDC90B MST1 TANC1 MCM10 ITGB1BP1 ABCC5 WDR73 SSBP4 SORBS3 PIDD1 ARHGDIA RBM39 GSTZ1 ZNF76 TRMT2B NCOR2 ABCC10 TRIM28 CCDC159 LCOR TRAPPC2L GMIP ADD1 GALE GIT1 XAB2 ENDOV DCAF15 FIBP OCEL1 ADAMTS10 VARS2 RWDD2B MMS19 AZIN2 SLC52A2 LAMP1 ILK TTC19 PDZD7 H3-3B FTH1 ANXA5 CENPT DVL1 PILRB NCAPH2 DRG2 PLXNB1 VWA7 NCAPD2 PDGFC MTHFR CASP2 NME4 USP15 PDCD6 NPR2 TGFBI KIZ MANBA SLC10A3 TSEN54 PPME1 TUBGCP6 BRAT1 PRC1 GUK1 ANKHD1-EIF4EBP3 UCKL1 RCCD1 PTK7 POLR2I C1QTNF6 LDHD ROBO3 RELL2 TEDC2 NISCH ABCD4 RPL13A EWSR1 MLKL EIF3G BRMS1 ENO2 OVGP1 DENND5A ACP6 RPS27A GPC1 BHLHE40 CCDC125 CPNE1 EIF1 SLC25A1 HDAC3 PFDN5 LOC102724594 SETDB1 ARFRP1 ZBTB35 MAPKBP1 STIL CTCF CKB EIF4G2 PQBP1 RAN MRPL4 CAD SRP14 MZF1 CRELD1 SOCS2 VPS16 STK16 NCKIPSD TMEM120A RPP30 EIF5 ST3GAL1 AMZ2 PTGES2 ARPC3 SGSM3 MOV10 ATP1A3 SRRM1 TRPV1 NPIPA1 CDK5RAP3 VMA12 RIOK3 NOC3L PIH1D1 STX4 MX1 ATF4 COP1 RMC1 WDTC1 CCHCR1 STAT2 AGER MRPS22 MAD2L2 TMEM52 HNRNPC GNG5 JMJD8 AKR1C1 HLA-DMA ZFPL1 CD46 BBS1 LRP1 HLA-F TTC5 MRPS7 CUEDC1 HDAC10 MYD88 BRD9 POLD1 MAT2B BTBD3 IDH3G PSMD2 SLC38A7 TRIM33 MED12 NSMAF MAN2C1 DGCR2 ZNF3 L3MBTL1 CDCA2 HAUS7 TNFRSF10B ZNG1A RNF126 MRPS18A DLG4 NPEPL1 ACTB SGK1 AXIN1 C8orf58 PPP1R12C SDC3 TAF9B IKBKB RPS4X PPP1R16A NECAP2 NUP54 SMARCE1 CCNL2 LRRC41 ARRDC2 F12 RAD23A TRPT1 FAM241B GGNBP2 WAC PCBP2 OGG1 PSMC5 TMEM175 PRMT5 IFT88 TNXB LRCH4 SF1 MYBBP1A OPLAH DKC1 DHX8 FLT4 PMPCA ULK3 DDX24 NDUFAF7 RNF220 GLYCTK IFI44 VPS28 ZNF692 CEP95 EIF2B4 FSAF1 IFRD2 SIPA1 LARP1B HMGN2 ZMYM5 CLK1 TSC2 RABL6 SRSF1 POGZ CCS OSBPL2 PEAR1 SLC75A1 HSF1 PPFIA3 MED15 CARMIL3 PROSER3 PCK2 HACL2 CCDC28B NOTCH4 SAT2 EPS8L2 ARF5 C14orf93 TLCD3A PIP5KL1 AKNA METTL25B RPS20 TM4SF1 GTF3C2 POLR2J3 BUD23 SLC25A11 ATP6V0B BRPF1 GRSF1 ATAT1 MYO18A RRM2 TNS2 FMNL1 EML3 DOCK9 TTC23 RGL2 CIMAP3 PPP5C DHRS4L2 ZNF160 SZT2 GTPBP3 KLHDC4 VARS1 INTS3 ATPAF2 ZNF593 PSMC4 ZNF276 POR CARD19 RAB24 C9orf72 TRAF4 MAPK8IP3 UGP2 UAP1L1 ANKRD52 WRAP53 NEK9 TIMM17B TRIM41 RFC5 MRPL28 DNHD1 SSH3 LUC7L NCAPG2 DPP9 AACS PTCH1 ENTREP1 NDRG4 PFKM TBC1D20 RGS12 PI4KA ABHD16A PLEKHG5 FCHSD1 NOSIP NFE2L1 GTF3C1 DBN1 TSEN2 UBXN6 P3H3 RAD51D RPL10 ARL6IP4 ARID1A PLEKHJ1 ZFAND2B NDUFV1 NICN1 OST4 PCSK7 ARRDC1 MECR COL7A1 TMEM150A PAF1 LAT VPS51 CUTA SRRM2 CNBP VPS37A HSPE1 ELAC2 LIME1 SIRT7 ALPK1 MACF1 CRTC2 CPSF7 PSMB4 ARID5A DDX56 CEP170 RPL28 LDLRAP1 RNF123 CAPN2 CAMKK1 TSLIG3C BCL3 CHTOP TSNAXIP1 EFNA1 TINF2 FASTK ZSWIM7 BRF1 SLC9A6 CFH YIF1A TPR XPNPEP1 NUP35 PPP2R1B MCM9 HGS DDX17 NARF CFAP119 HOOK2 DPF1 ABCA7 RNF44 SYMPK NR1H3 SFI1 KIAA1671 ALDH3B1 TMEM191B TMC6 MRPL52 ALKBH2 VPS52 GCDH AAAS TRNAU1AP RLIG1 PRP4K FNBP1L BAP1 ACP2 GPAT4 HEXA ECHDC2 ADGRE5 PFAS NPHP1 MTF2 BDH2 CLK4 KAZN TMEM79 MCRIP2 EEF1D XBP1 HELZ2 FBXO8 ARGLU1 DDX5 JUP GMPPB PNPT1 CHTF18 ACAD9 EXOC3 EIF5A PAN2 AP5Z1 MAGED2 HRAS MSLN SYNE1 TMED9 RPL7A NADSYN1 TAMM41 GOSR2 MMAB TCIRG1 AKR1B1 PACS2 FANCI SH2D3A ARMC5 NR2C1 CARD8 MEN1 TTC12 ZNF598 NUDT5 CRIP2 NDEL1 EIF4A1 EMD CIRBP LAMB2 PPM1M MOCS2 ENOSF1 BIRC5 CFAP20 MROH1 CROCC SUN2 DDB2 WDR81 MKRN1 PDCD2L CIAO3 ARHGAP4 SCNN1D RPS17 WDR19 GOLGA8B MRPL23 ELOVL1 HEMK2 CDK4 UBXN11 HERPUD2 LGALS1 SYVN1 PDE4A EBF4 EME1 PHIP DCUN1D4 HPS4 TPM3 LPCAT4 SHKBP1 PRIM1 ABHD14B LZTR1 SMPD4 PICK1 HSF4 TMEM259 LMF2 TUBA1B UBE3A OGFOD2 ADCY6 EZH2 ANKRD28 TDRP ZYX CBS AKAP8L FKTN STMN1 STK31 IQCC C6orf136 NLRC5 SMARCD3 P2RX4 TUBA1A SPTAN1 SUN1 STRN4 EME2 SLC47A1 PPP2R3B NAGK LONP1 RELB SIRT6 MSTO1 NFATC4 HTT NR2C2 DGKA BTBD19 CTU2 RGS2 NID2 GTF2H2C HNRNPU RAD9A FAHD2A RNF167 CLUH MOGS MED17 CXXC1 GON4L EIF3M ATG4D UBE2V1 NUP88 SYNE2 HYOU1 NAA25 TXNRD2 PNPO FBXL6 NIP7 COX7C CSNK2A1 RPL17 B4GALNT3 HCFC1R1 TACO1 GMPR2 RANGRF WDR45 PTPRS TEPSIN CDC40 CC2D1B KIF1A EPN2 DDX41 IFI16 ZMYM2 PPP1R35 CDC16 UROD IDH3A TMEM138 ARHGAP27 IGF2R RPS10 GAK ZKSCAN1 PABPC1 PCYT1A ARSA CCDC88A WDR24 QRICH1 RPS15A RUSC1 GLYR1 ATG16L1 CARD9 MAP3K14 RSRP1 ZFYVE26 DERL3 PLEKHG3 NAA10 ARHGEF4 FUS TRAPPC4 TRIM45 MOK SEC31B SEC14L1 TMEM41B PPP1CA SART1 ATRIP NDUFA10 RPL19 KIAA1217 DDX23 AP1G1 DVL2 RBM45 FLAD1 MRPL20 MAP3K12 BTN3A1 DNAJC2 URM1 PSMB10 SLC9A5 BECN1 NUDT8 HSP90B1 MRRF NAPRT ASL SULT1A2 ZSWIM8 GAS2L1 PSRC1 MIIP COMMD3 IL17RB KANK1 KMT5C PCSK4 MSL1 MTUS1 CUL9 MOSPD3 SEC24C IDH3B SEMA4B YBX3 CEP192 ISCU INVS RAVER1 MAF1 NEK8 UBXN4 CD36 P4HTM CLK3 BCAM SCRIB RPL11 HLA-DOB GGH BTF3 SCAMP2 HSPG2 ATP5MC1 SSB SUGP2 TAF1C PNISR ERCC2 RABGGTB PRPF40B TMEM59L CLPP TIAL1 U2AF1L4 ZDHHC13 HK1 TRMT112 KLC2 KTN1 CPNE2 SNRPE ACY1 POMZP3 ZBTB17 NSUN5 CCDC82 E2F4 SSR4 MDP1 RNPEPL1 DPP7 RPL38 EGLN2 SMOX RALGAPA1 KCNAB3 REPS1 ECM1 TNFRSF14 UBE2D3 NFKBIA AQR MPDU1 ATG16L2 SF3A2 CLCN2 TMEM116 DNAJA3 RPS27 SOD2 NF1 PIGA ZFYVE19 COG2 TASOR2 ZBED11 DSN1 GFUS TRMU BEST1 STING1 RPS9 PLD2 PISD RPS18 PSMB8 PSMD13 FKBP2 ASAH1 NAPEPLD FZR1 SH3BP2 HAUS5 CSTPP1 ARFGEF1 ZMIZ2 ARHGEF18 LEMD2 KCNN4 MYL6 C2CD2L HEMK1 CNKSR2 POGLUT2 TJAP1 USP34 UNC119 NUMA1 ZSCAN31 B2M GABARAPL1 EPS8L1 PMM1 QTRT1 ZNF653 NPHP3 COQ6 CPSF1 ARF1 CD55 ZNF317 HNRNPL RBBP7 MGAT4B METTL17 GTF2H4 RASSF4 TRIM22 HMGN1 HARS2 TCAIM RPL31 GGT1 NDUFB10 CNST DHX37 ABCA2 TRAPPC6B KLF4 NPHP4 NT5C PNPLA6 DGCR8 MAPK10 BTN3A2 RRP12 TFAP4 ARL16 RGS11 IDI1 KANSL2 POMT2 RHPN1 KLF6 TMEM218 MAGED1 IBTK XRCC1 ELP5 KPNA5 RTF2 ETHE1 RBM33 CENATAC PLEKHG4 NUP160 NOP16 DNAJC11 KDM2B TBC1D10A FLNA TMEM222 WDR70 MAGOHB ZNF248 G6PC3 FAH CCDC14 ZNF34 LMLN YDJC SEMA3B PRPF31 SLC35H1 NBPF9 DPH7 NSMF FYCO1 NEDD1 TSPAN17 DERL2 XPOT VAMP1 DNMT1 PYCR1 CELSR2 NDUFS3 FLOT1 NAT9 PRKAG1 GCA TPM2 NCK1 TNRC6A CDC37 PLA2R1 DNAH1 MRNIP FDX2 KDM5B COQ8B TTC14 ALKBH6 TUBGCP4 PHF20L1 SHFL SHMT2 GRINA AMT NPAS2 DPM2 DEDD KLHL35 CC2D1A ATXN7L2 GBP3 WHR1 NECAB3 SPAG4 BCKDK NBPF14 HDAC8 CAPRIN2 FBXW5 PNPLA2 CACNB3 SP140L COMMD7 RHOT2 NOL3 DYNC1I2 PGAP1 SPACA6 FXYD5 AHCY AAMP ACAD8 ANAPC5 KDM3A MAP3K7 SELENOS UFD1 S100A13 ADAMTS1 ZNF226 ARFGAP1 NXF1 ARAP1 POLG ATP6AP2 KRIT1 USP20 TRIM16 TRPM7 PCBP4 CCDC136 CHCHD7 F11R DYNC2H1 MKNK2 TRABD CHD8 MLXIP NELFE COCH SLC7A6 RAD54L2 GPATCH4 CCDC57 MED13L NUDT17 NIT1 FLNB HIRIP3 LSS RMP64 MAU2 NGLY1 BCL2L11 SULF2 AP1G2 MAPK12 ING4 CELSR3 AP3D1 BTN3A3 SKIC2 EXOSC2 RPL12 KIF22 WWP2 TBL3 CPLANE1 MTA2 CEP164 TMEM141 CHMP2A HNRNPM CD151 PRAME CHD9 DDIT3 ZNF383 FGFR1 PPT1 INO80E NKIRAS2 BCS1L REC8 NUP62 GET1 ARHGEF1 ARHGAP23 ORC2 MROH6 TOX4 GTPBP4 APEX1 MIF4GD RSKR CHID1 RREB1 REX1BD TKFC SMARCB1 GET4 DDX39A LDAH CTSF DNAJB2 HSPA9 ALDH3A2 GSTK1 MYO9B DALRD3 THOC6 INTS8 HNRNPLL BLVRB IFT27 CLTCL1 TBC1D25 OXSM ADAM32 CDCA5 NEIL1 AFTPH ATG9A TFPI LLGL2 TSLIG2 TRIP6 CANT1 RETREG2 RAB26 TCEAL4 RASAL1 EPB41L3 MINK1 ITSN2 SNRPA1 PGAP3 INPPL1 COMMD4 NOP56 PKD1 APEH METTL4 ZFC3H1 ZBTB21 RPS3 SLC12A4 SMARCC2 PLAGL1 IPO4 STRADA PSME1 TGFB1I1 ARHGAP21 DGKZ VPS11 SUPT7L APBA3 BICD2 UQCRC1 MTX1 OCIAD2 GALK1 PHB2 GATD1 SREK1 NOL11 MED23 NUP85 DCAF7 CYB5A TAF6 RPGR FBXW7 NT5DC2 PTPN18 RANBP3 C1D CLCN7 MTG1 CACNA2D3 PSMA1 PBXIP1 ZNF181 ACADVL MTMR1 ECSIT DOCK6 MSRB1 PGAP2 RGP1 PLK3 KATNB1 FDXR MATR3 SPATA20 ZNF333 CTNNB1 PRPF39 DCAF13 ARL8A GGA2 BLTP2 CFAP410 CCDC78 NAA40 PRKCSH OGT SGSM2 CLU MOB2 CIAO1 MED8 FTSJ1 RPL3 TSPYL2 MORF4L1 NFKBID COG4 DDX39B RPLP0 MTCH1 SAFB ANKRD11 RBCK1 CDCA3 PLK2 LRRC49 GNAS NPC1 FAM133B TAB3 SIRT2 PODXL HSD11B1L AUP1 ADGRD1 POFUT2 GPATCH2L MSL3 AMBRA1 FAM219B SH3TC2 ACTR1B CETN2 UNC93B1 TBK1 TCEA2 UHMK1 PPOX WDR90 TMX2 ARHGEF40 CHD4 SPHK1 SAMD8 TRMT13 DCTN2 PPIE THOC1 UCK1 B4GALNT1 AKT2 SRSF5 PNP TGOLN2 CCNDBP1 ZDHHC5 PPP2R2D ANKRD13D PHF1 POLR3GL ELOB STOML2 GTPBP2 USP42 RNF181 LMNTD2 ASIC3 CDC45 ITGA7 SLC2A3 RNH1 HADHA DXO RPL10A ALS2CL FCSK FKRP PLOD3 PCIF1 CAPN10 TSPAN4 LRRC46 TMEM94 HAX1 NPRL2 GDI2 CWC15 SCART1 ADAR COMTD1 DHX9 VPS13B TTLL3 GNB2 TTC31 RALGDS PSME2 DMAC2 OXA1L LLGL1 CARM1 SNAP23 POLE3 RNF207 SUOX SETMAR SYNE3 PCYT2 PHGDH ATP13A1 SPRYD3 USP5 HDLBP GNB3 BMAL1 DGAT1 KMT2D PLSCR3 EML2 SELENBP1 SLC2A6 KRI1 PTPRM ADA ITGA3 DENND4C FTSJ3 CALM3 TPT1 CASP4 CREBZF CHKB PAX6 ATP5F1D CLN3 NELFCD SLC20A1 GBA1 PLXNB3 MAP3K6 MRPL2 TPP1 CTPS1 ZSCAN2 COL3A1 STARD9 OSBPL7 PTPRF HMGA1 ZFP69B SLC39A9 DDX19A RSRC2 FAM135A WDR74 RUVBL2 DRAP1 TCOF1 ABCB8 NACA NR4A2 RBM6 MCAM SSX2IP NECAP1 SLC25A45 ADM DYNC1H1 EIF6 CYB5R1 COPA LTBR CYP4F3 NONO SNRNP25 MAN2A2 AQP3 SETD5 POLR3C NDUFS7 FBXO9 PA2G4 CNTROB TMEM91 ATP7B SFT2D1 CSNK1D DCXR SLX4 NPEPPS CD9 SMYD2 UBE2Q1 NOP53 ZG16B DHRS1 DPP3 GNPTG NUBP2 ELMO2 DZIP3 PIGQ MAN2B1 PDPR BRD2 WDR83 RPAIN PGGHG RPS21 PSMB9 LIMD2 SLC44A2 CDK2 NOP2 ORMDL1 THOP1 EIF2B5 ABHD11 TRMT1 PNKP IMP4 DYNC1LI1 PKD2 RNASEH2C STUB1 DDX47 SMC4 YJU2B XPO1 TECR FBRSL1 ATAD3B DDX3Y GBA2 ATXN2L RUFY1 ZC3H14 RAB4B PLCD4

Column: 41392_2022_905_MOESM15_ESM.xlsx-shA2_72hvsshA2_0h_A5SS-GeneID
Caption: 5’ ss exon (A5E), mutually exclusive exons (MXE), and retained intron (RI) (Supplementary Fig. S**2**)  Supplementary Table 2 RNAXXXseq
Genes (2044): GUK1 PDXDC1 CENATAC BRF1 MYL6 TUBGCP6 POP5 CAND1 UIMC1 ARMC10 VRK3 PTCD2 SUPT7L B4GALT6 CEP83 AKR1C2 NDUFB10 DVL3 SLC75A1 NPHP1 HNRNPA1 WBP2 PTK2 NEURL4 FANCI MAPKBP1 BKGD DMAC2 PPP1R7 NAPRT TNNT1 PARP2 MYO10 ZNF148 RNF170 SMARCD2 SLC29A1 ARHGDIA WDR47 ENTPD5 ALG9 GDA IL4I1 PER3 ATAD2B HP1BP3 ERBIN MFF USP8 TXNRD2 KMT2A POLM MZF1 LETMD1 MATR3 CMTR1 STK11IP ZMYM1 ANAPC15 NOP56 PACS2 SLC25A1 SLC52A2 DDX51 HNRNPH1 ZNF559 RECQL GMPR2 SMG1 CSF2RA RCHY1 INTS3 AKR1A1 BRMS1 ADAM15 RSL24D1 TM2D3 RPS12 MIGA1 SRRM1 PTBP3 PPIA PPIE CEP131 UNC5D SP2 NKAPD1 SELENBP1 SMG7 PRDM10 GTF2H2C VPS50 CD163L1 ARIH1 PIGA VAMP4 RBM10 CAPRIN2 CLDND1 SMARCA2 CENPH TGFBI ZNF558 VEGFA VARS1 HNRNPM PLEKHH3 GADD45B MPPE1 RBCK1 ZNF195 NEMP1 USE1 GNPAT MICAL2 ZNF695 GRK2 ATG2A PELP1 RNF40 TMEM218 TRMT10B KIAA0586 PLD2 RSRP1 DET1 CLASRP LIME1 CHUK NXPE3 PARP14 CASP8AP2 WDR41 NUDT12 TRIT1 TRIM3 CMTM4 TMEM161B ATG16L2 DCAF11 CTDSP2 PPP2R2D FBXL3 CKB DGLUCY WIPI2 TRPM4 COPS6 ZNF606 ARHGAP19 NOC2L DXO SLX9 ZBED11 DDX11 BRD8 KCNN4 FLOT2 PUS10 LIG1 PRDM4 PIGN ANKRD42 ZFAND1 PHC3 BRAF POLR2J3 ASB9 SLC19A3 P4HTM SERPINB6 ATP6AP1 MLX FBRSL1 CARD8 DHRS12 CCNL2 ING4 PHYH TSTD2 RB1CC1 ENPP2 FKBP1B SMPD4 RHOC ZNHIT1 HSD17B7 ATP13A1 VPS28 DALRD3 SETDB1 UFM1 SLC2A3 NSMCE2 WNK1 IL1B LARP7 PPP4C HDAC1 HDGF SCART1 CFL2 TMBIM4 IQCB1 PRP4K DENND4C TBCD TRIM16 PCYT2 GMIP RMND5B HMBS ZRANB3 TSPAN17 NUDT1 SND1 PUS7 CPT2 RDH13 UFSP2 LYN KDM5B SNF8 GOLGB1 RNASET2 PAX8 TALDO1 RPGR THOC5 SMARCE1 HUWE1 ACSF2 CLDN12 ST3GAL4 DHX29 NDUFS7 TMEM230 TMEM126A IFT80 MYO19 AFTPH KCNK2 WASHC4 CSTF1 EML2 NUP42 WAC SLC36A4 RINL ATP5MG HEXA SPATA20 NECAP2 CHLSN HDAC7 PPP1R12A PMPCB CHCHD7 NHEJ1 SELENOH ARF1 SERPINB8 MAGOHB STAT6 ZC3H11A ITGB1 PAX6 YIPF3 ANKS3 ZNF692 ULK3 RNF220 TATDN1 SFSWAP RPE TMEM9 ACAA1 USP54 WBP1 RO60 NFE2L1 C12orf43 GOSR1 NOL8 DPH1 DHRS7 NEK11 GANAB MFSD11 TMEM94 CCDC120 CDT1 ANGPT1 MRPL21 TEX9 FBXL6 PLK4 IBTK AGPAT1 COL16A1 PARP1 SEC11C TTPAL CHD4 NCOR1 GYG1 TRAPPC4 SIDT2 TRO ZMAT2 CCDC82 ABCA5 GARNL3 PPOX IDH3G AGBL5 ANK3 LRRC49 RABGAP1L GALT PIH1D1 PNPLA4 DCTN2 DVL1 PHC1 NFS1 TMEM126B ZC3HAV1 PRKG2 MORC2 MCM8 C5orf22 DDX55 CTSB ABHD3 TRAPPC6A MDK EXOSC10 KLF7 CNOT4 RABGAP1 EHMT2 CFAP410 ROBO3 SYNGR1 PGAP2 PLPPR2 PLPBP RIOK3 IFT22 MAU2 RPL10A PLD3 CHEK2 SLC25A14 POGLUT1 SLC25A37 NME3 PDE4DIP CUL2 TSPAN4 SNX17 PRPF40B PROSER3 CYP4F3 ZNF550 TFRC OTULIN EVPL DLGAP4 ABCG1 LTBP4 NDUFA3 IKBKB SLC39A11 MCTS1 MID2 CLTCL1 SS18L1 TACC1 FZR1 CENPX ETF1 DMAP1 TDRKH TVP23B ABCB8 PPT1 FERMT1 MBD5 MCM4 TLE1 PRMT1 GPR108 EOGT CAPS2 TPM1 WDR91 FASTKD4 PTMA NLN CLEC16A PIGG MTRES1 NTMT1 CNOT12 CINP CAPN2 CDAN1 RAI14 RINT1 PCMT1 LINS1 ZFPL1 MKNK1 ATF7 BACC1 PLPP5 ZSCAN26 LMBRD1 TBCK BECN1 CTNNB1 CUTA RPS8 MCOLN3 ALKBH6 PARP10 SH3D19 UBE2H ALPK1 PLXNB2 NME6 TAF6 DHDDS ZNF37A NMD3 CELSR2 RAB15 NAA50 SELENOF ADAM11 GORASP1 TBL2 ARFGAP2 EEF2KMT CENPW IREB2 MTRR LARS1 UBE2V1 ZNF229 ADARB1 CYB561A3 SAAL1 SPIDR CYB5R5 ALDH18A1 TNS2 GCFC2 FCF1 NDUFV2 TCIRG1 HMGN3 GNB3 PPIH PABPC4 REX1BD ITSN1 KDM5D APEH CALD1 SNX15 ADCY9 C1orf35 MAN2A2 DMAC2L MRTFB CHD3 MAPRE3 QARS1 RNF31 CDC42SE1 ANXA2 SSR2 SLC22A17 ZNF839 DNMT1 SLC12A6 ISOC1 BEST1 UPP1 SLC8B1 AUP1 USP43 PAN2 PHGDH HMGN1 FAHD2A CHID1 TOX4 PHPT1 KLHDC4 EPOR BZW1 SMARCA4 RALGAPA1 KHDRBS1 DIS3L2 CPEB2 MRPS23 METTL23 C19orf47 UQCRH USP21 AAMP EXO1 ARIH2 GLOD4 ZNF610 GLTP CAST RAD50 PAQR6 MTARC1 PLEKHG4 BIRC6 HTRA2 FAM91A1 UBE2Z ABHD17A FHIP1B BPHL STK16 ACCS KIZ YBEY INTS8 AZIN2 RNF144A ZNF641 TRPT1 ST6GALNAC6 RALGPS1 CD99L2 AMDHD2 GCDH ZNF24 APAF1 KTN1 SNRPN ADCY7 NAA38 TCEAL1 USP5 TROAP TP53BP1 WRAP53 TMEM150A WDR4 AURKA PLIN3 CLTC OPN3 SPACA6 CNN2 MPV17 SUCLG1 ALMS1 JMJD8 ARHGEF40 FAAP100 CLN3 POMT2 HDHD2 SORBS2 STARD3 RPL7L1 PTGES2 RNF25 PNPT1 POLR3C USP37 ADISSP IDUA DPM1 CHD9 ZSCAN31 WDR45 LAS1L HECTD4 CHCHD5 OPA1 BRPF1 ZNF544 PCBP4 RAP1GDS1 CD44 CHD2 SLC17A9 SETD6 THOP1 COPA WDR74 KREMEN1 HSPD1 DISC1 THRB ACTR1B DOCK7 PIGH DDX19A SDHB RABGGTB NF2 ITGA7 POLR1C TRAPPC11 DNAH14 LONP1 TRIM24 GAPVD1 CSK CAPN10 PANK2 ATOSA LGALS3BP UBE4A RPP21 SZT2 DPP7 ACTL6A MLKL PHF1 SPINT1 TRMT6 RNF145 PPFIA1 SH3RF2 IL17RC TMEM177 FAR1 ZFYVE27 MTF2 GSS SH3YL1 GON4L CCDC7 GEMIN2 STK36 CASP7 TRPM7 ATAT1 CLSTN1 CHRDL1 DEDD2 RPS3A PPP4R3A RDH11 SLU7 MATCAP1 PEX10 FLOT1 RPL13A ATP5PO SPIN3 DENND5A AGER ZNF302 TPP1 ZNF740 MADD MRPL9 AKR1C1 ATP5F1A KANSL2 MAPK8IP3 U2SURP CDK5RAP3 FBL SGO1 E4F1 CABIN1 FRMD6 ZWINT VDR SKP1 DNAJC27 AQR CERS2 BLTP2 OBSCN PLSCR3 NDRG2 RECQL4 PHC2 EMC4 RPS6KA4 MRPL11 ZNF652 PBK ENGASE NDUFV1 HDAC6 SLC25A3 XPOT SLC4A11 LPIN3 RBM8A THOC2 NFU1 MRPL24 TIMM50 BCL9 GMFB RFX5 HPS4 LRRC51 PASK DCXR INTS1 CSNK1G2 PPP2R2C MON2 UBE2N TSLIG1 BCAR1 SLC50A1 PRKRA INTS6L ZNF707 PRPS2 CS ZNF561 UBE2T MGME1 CYB561 FAM219B PSMD9 CCDC57 THBS3 RPL13 CCS PSMD11 DNAJC19 ECHDC1 CASK APTX TMEM52 RBM3 SAT2 FAM149B1 REPS1 ABCD4 ANKRD12 NAE1 SMARCB1 EFEMP1 CD46 TMEM106C SPATA7 MLXIPL ATG4C HYOU1 ARL6IP4 ELP5 CLN6 FDX2 THNSL1 RPS6KL1 JTB PSMA4 AKNA RASSF8 CLCN2 QTRT1 ZNF827 NSD2 ANKHD1 DENND6B MYL6B ZNF621 ATP13A2 CARS1 ACAA2 NCEH1 NIT2 MTA3 UBL5 FADS3 IFI35 OTUD5 MRPL28 RNF123 RAN CTNND1 RPL17 RAB34 CPSF7 FANCA OGFOD3 GLMP CAPS GGA2 WDR83 AURKB SEPTIN2 TXNRD1 COCH RAD51AP1 MOSPD1 TMEM258 DPH2 WHR1 CDK10 SUMO3 POFUT2 SETD2 SLC37A4 ZNF202 FMNL1 XBP1 MED15 LMBR1L TP53I13 TAFAZZIN RPL41 ALG11 TESC PLEKHM2 DUS3L MAP3K3 SASH1 RABL3 CDK11A RAD51 GPAT4 RWDD2B SNRPA SLC12A7 FBXO38 PQBP1 PARP6 MDM2 ADSL POPDC3 ADGRA3 MINK1 RPS3 LAMTOR4 NUDT16L1 CDK11B PML DDX17 TRA2A SLIRP PARP9 TBCE MCMBP CGRRF1 PSMC3IP PDCD6 CPS1 TMEM175 NFKBIL1 HARS1 SCARB2 CCNT2 USP34 TCF7L2 E2F4 RNF157 PAK4 CANX CXXC1 EFTUD2 SCNN1A PLK3 TACC2 PARK7 SCRN2 TCF4 CSAD SYTL2 KRTCAP2 FASTK HSD17B4 HIPK1 NAA60 MAP3K14 IFI44 IMP4 EXOSC2 NECAP1 NAP1L1 NDRG4 SURF2 NR1H3 ETFRF1 NT5DC2 PYROXD2 KIFC3 MARF1 EIF4G2 RNASEK IFT140 SH3BP1 CUL7 CLCN7 ZSWIM8 SEMA3B MAP4K4 NME4 ADNP2 POLR2G NAT9 PSME3 BCL2L1 UBR3 HEY1 FIBP TFDP1 HAX1 GGA3 ARFIP1 TRAIP POLR2E STK40 MST1 PSMD4 BDNF HYI WDR31 PLEKHB2 RAD51C MGST1 TADA2A PTPRU DCTN1 ZNF527 ZDBF2 CCNB1IP1 TBC1D8 SPEG EEF2K MSTO1 CCDC14 DNAAF3 MVD EIF2D CASP8 PSMA6 CARD19 TRMT11 IFI27L1 SLC2A6 NCDN CRK CNOT6 TARBP2 MCRIP2 RFC2 USP48 BZW2 DRG2 PLEC ZFP90 SHKBP1 PCNT ANAPC4 RPUSD4 SMUG1 NR3C1 ROBO1 ENTPD4 WDR19 MTERF1 EEF1AKMT2 MICALL1 CATSPER1 LGMN HM13 TSNAXIP1 CLK3 DHRS13 RPS15A PLOD3 PKM AUTS2 ACTR6 HSD17B12 EIF1AD ELP6 NAA10 ARHGAP27 MBD4 RSRC1 TRAPPC14 LSM1 DYNC1H1 UBE2D3 KLHL17 EFR3A TRIM7 SNRNP70 SLC25A22 PABPC1 NT5C3B MORN2 GNPDA1 CCDC88A VCPKMT FAABTP BEND7 RAPGEFL1 ECI1 FIGNL1 PRKAG1 ATG4D PSMC6 KCTD9 DHPS SMARCD3 PHB1 RPSA NDUFA13 BRSK1 RPUSD3 MPI NPIPA1 DBNDD2 HUS1 FLII MAPKAP1 HPS1 HAUS5 DBNL TSEN15 MED12 SDR39U1 NMRAL1 DEDD RNF126 ATG16L1 MT1X CD151 NIT1 TUBGCP4 WWC2 OGFOD1 MTHFSD PTPN18 THAP5 SLC26A6 MYO5C ABHD11 OSBPL2 COQ7 SPG7 ZNF461 PCCB ZNF266 NUP98 TSC1 KAT6A MTRF1L NSUN4 ARPC1B ZMYM5 SRSF2 DNAJC11 PBX4 CEP164 KRABD3 STRADA PRC1 PECR HNRNPU CDKN2AIP MRPL2 DRP2 LMX1B NME7 AADAT MBD1 RPS16 BCL3 SPATA6 CENPK EEF1AKMT3 INPP5B XPNPEP1 SLC25A45 NCAPG WDR90 STK25 SCAMP3 ZNF7 TECR PKMYT1 CES2 MAEA CDK7 AFAP1L2 NPRL2 ATG9A KDM8 APBA2 B4GALT4 NT5C ISYNA1 IRAK4 CDK5RAP2 U2AF2 ABTB1 NRP1 TMEM231 CAMKK2 KLC1 POLR2F CLPTM1 TRAPPC6B SSBP4 TTC1 THUMPD2 HADHA GNAS KAT2A YY1AP1 RPL3 COL27A1 NLE1 POLR1A TAF1D SNX11 DECR2 ATP5MC1 RGL2 ST3GAL3 TMEM245 ITPRID2 LANCL1 MALT1 CCNL1 ST7 SEC14L1 CCDC159 SSH3 RALB SOX6 TPRKB PDHB UPRT EVA1C RPL7A TM9SF1 HLA-A SAMD9L CAMK2D NT5M GPAA1 MTO1 DGKA CIZ1 CCDC150 HSPA9 L2HGDH USF1 ISY1 EOLA1 POLD1 GORASP2 MAP3K12 CNTROB DAG1 CCDC66 NCOA3 SVIL TIRAP C12orf57 NR1H2 WDR55 UNKL ADAR ZFAND4 AKTIP SDHC GABPB1 COG4 WIPF2 TRMT2B MRPL55 ECT2 NDUFAF7 DENND2B ARFIP2 ZNF383 IMPA2 ZFAND2B OSBPL3 TCF25 MTERF4 TMEM134 TIMELESS BCAP31 NCOR2 ACAD9 PSMA7 PNKP PTPN13 ALDH3B1 RAB5IF PPP1R37 TSR1 CDC37 PPP6R3 PAXBP1 XPO1 GSTK1 RPL6 DDX3X SH3TC2 YBX3 ANKLE1 ARMH3 TTC8 OSGEP CNDP2 SS18 TMC4 ARHGAP22 RPL21 RCAN3 GPN3 MRNIP WDR35 SAFB2 RBMS1 CCHCR1 RETSAT BRWD3 EPM2A COMMD4 HSCB HMGN2 ANKDD1A LDAH TSN ADD1 AIRIM STPG1 SMIM29 THOC6 MTCH1 MRPL43 ZNF341 ENY2 IDH3A RAD9A ZBTB35 DCUN1D4 ATXN2L NRM N4BP2L2 PEX19 TRAF4 ITPR1 BCLAF3 SAMD4A RSRC2 TIA1 CLPX USB1 ENSA KDM5C PFKM DNHD1 IFI6 LMLN ZNF34 SMG9 SLC4A7 SORBS3 SCARB1 RMP64 STAT3 GCNT2 ZMYM3 OSBPL1A ZNF783 ELAC2 PCGF2 GRHPR PPFIBP1 PTK7 COX4I1 DPY30 RACK1 FBXW5 AKR1B10 BTAF1 LSS FPGT GABARAPL1 RAPGEF2 RFNG LRSAM1 ZNF232 EIF6 ARID4A ZKSCAN8 PLRG1 SLC25A35 SLC35A2 SEMA4B HPS5 PPIF ZNF664 MYO18A RPL10 DBF4 ADGRB2 POLR2I PON2 ERC1 SLC39A13 CAMK2G POLL IP6K2 NDUFAF6 TCEAL3 HOOK2 SPATA18 PAEP EMP3 TTC31 INTS7 TASP1 BCORL1 ELOVL1 C6orf136 PLAGL1 MRPS2 MGAT4B PRDX1 KANK2 TEAD2 TFG IFT56 PIGT CHMP4A ZNF160 STX16 ITGA3 RPP30 BUD23 SEMA4G SLC12A4 CDK20 SELENOW TMEM208 INTS2 CERS5 NDUFS1 SERHL2 HADH HMGA1 ERBB2 ANXA5 ZZEF1 ITFG1 PHACTR4 IMMP1L RPP25L MIB2 SLC11A2 GMPPA STX10 AKAP8L C18orf21 BCR KMT2C TLE3 TCEAL4 ZDHHC14 MRPL42 BTN2A2 ESYT3 BACE2 AKR1B1 PTGES3 ZNF598 EZH2 EIF3K PHF5A RABGGTA BCAS3 PHLDB1 MIA2 TMBIM6 IFTAP DPF1 SCN3A SRSF5 PLEKHH2 PCM1 PPA2 ABCC3 NOL3 ZNF688 IMMT OGFOD2 CCDC136 FAT1 ARHGAP4 SP100 FOXP1 MRRF EIF3G EPS15L1 FKBP10 USP7 DMPK MPRIP PMEL EXOG YPEL5 CPNE1 ZNF101 EXOC3 MYL5 EIF4B DENND4B COP1 ERAP2 PTPN4 SERGEF PARD3B TMF1 UBR1 SLC35A3 DOCK5 LNPK TYW5 SEC23B PACRGL GPS2 WDR18 NEBL GSTCD EIF3F PTK2B ZNF180 CBX1 MITF ARHGAP11A PARD3 SHF NTAN1 RLIG1 SLTM LLGL1 CSPG5 KCTD18 METTL8 RPS2 BANP TRIM45 TFPI2 RNF185 MPHOSPH9 RCC1 FBXL19 COX7A2 CLIP4 PTPRE TOP3B NFIB UBE2J2 VEZT BPTF RPAIN ERAL1 ABCC2 DVL2 CPEB3 FPGS TCTN1 SRSF7 EEF1D MED23 HAUS1 ZSCAN5A VCF2 ASCC2 MICALL2 HID1 ODF2 ANKRD54 SUOX CLPTM1L ANKRD36 COXFA4L2 COPS3 CTIF STARD4 HDLBP TTF2 MLH1 ZMYND8 SF1 BCL2L11 ADPRM MAD2L2 PDGFRB ING5 CNOT1 RPL35A KBTBD2 POLD3 MAPK12 MPP1 BICD1 CHD8 DNAJC16 MTA1 CIRBP SLC25A39 HSD17B10 WDR73 LOC112694756 HLCS VPS29 P4HA2 HEXD BDH2 PEX5 MTIF2 CACTIN POLR3H GTF3C1 SACM1L PRPF31 ABR FIP1L1 TTC19 RNF13 NAA16 ASIC1 ADAMTS13 BAX CHMP1A GRB7 TAOK3 KPNA6 NETO2 TCF3 FAAP20 DNAJC17 HECTD3 RFC5 FAHD2B SLC6A9 HELZ BLVRB SEC61G ALG3 RACGAP1 FARSA TTLL3 DUS1L NELFCD C18orf54 CAB39 RNF146 HAUS4 UFD1 SART3 ANKZF1 DDX5 MRE11 HDAC10 MGLL IDH3B RBIS ADGRV1 FANCL UBE3A MYD88 ZC3H14 RPL30 ALDH16A1 GET1 PEA15 MAGIX SCO1 ARHGEF9 SUV39H2 OVGP1 CEP41 RBMS2 PPP1R16A RAD52 MAPKAPK5 HEMK1 AP1G2 APRT CIBAR1 POLE3 IVD PUS7L NOB1 MTMR11 CLCN5 SCAPER PCID2 CTBP1 EME1 MUTYH RPUSD1 SLFN11 TMEM33 CCDC24 ANXA4 GPR107 WTAP MIGA2 ELMO2 ANXA1 KIF22 UNC45A RPLP0 TECPR1 GSTZ1 DPAGT1 KAT6B XRRA1 NDUFA10 ZNG1E SH2B1 MMS19 RRP1 MRPL38 FECH CTSA LRRCC1 CYREN GOLGA3 EYA4 AP4M1 PPP2R2A EEF1A1 MEF2C CDK16 AREL1 UBAP2L ATP11B ZNF384 INTS14 NFATC4 NUBP2 HNRNPC GAA CDC25C NPL COMMD2 RALGDS TXNDC17 ZNF552 NOLC1 TANGO2 ARL16 SLC25A19 SEC31A EGFLAM CHTF18 SSR3 JKAMP FNTA METTL26 MDH2 DCUN1D1 TAMALIN DDX54 SIGMAR1 NUCB2 PTOV1 PSEN1 CD109 MID1 CIAO3 ZGPAT NARF COQ10A PHKG2 GATD1 ANAPC5 KRIT1 ZNF596 LIAS PITRM1 HSF4 ANKRD13B PDZD4 HTT ALDOA PILRB PPME1 PRPSAP2 OCIAD1 COQ8B TAF15 BSCL2 KIAA1191 GSKIP UROD UBE3B AFMID DPH7 GEMIN8 ASAH1 APLP2 FBXO27 RNF214 BAG6 SERF2 ITFG2 TBCB CRELD1 RBBP5 WWC1 LARP1 UBXN6 BACE1 TMEM128 BCS1L OS9 CBLB MARS1 U2AF1L4 KIF21A ITPA MYCBP2 NECAB3 NPEPPS LZTR1 DYRK4 SLC29A3 ALS2CL PVR STUB1 PNISR HECTD1 UPF1 GALE HSF1 RNF167 TAX1BP1 TRIM6 PUM1 UBQLN1 DAP3 CLN8 COMMD10 FLNB TMUB2 MAP3K4 RNPEP STX4 PSME3IP1 PHOSPHO2 PSME1 GGCX POMT1 SPSB3 AMPD2 USP9X BIRC5 PAXX MRPL52 CCNC DIMT1 TXNDC9 NPIPB5 TMTC4 ALG13 CENPN NOSIP SMARCC2 NCK1 DEPDC5 RPS19 ZNF3 ABCC4 IRF3 SREBF1 YJU2B JPT1 ZC3H7A R3HDM1 SSNA1 RHOT2 RPL12 ATXN2 ZNF410 HSD3B7 GAPDH EPB41L3 KHSRP RABL2B ARRB2 AP1G1 CTSL CLK4 EPGN NSD3 ARAP3 KMT2D TRMT1 LZTS3 GOSR2 RPS6KB2 ACY1 DENND4A LAT2 VARS2 FXYD5 THOC7 DAXX AFG2B MTRF1 ZC3H18 TRIO IFT81 TMEM68 SNRPA1 RAB4B RMND1 SPTAN1 CIC NEDD1 ICA1 SLC41A3 TFR2 KLHL24 ZNF791 GDAP1 FKRP NCKAP1 PPP2R3C TVP23C-CDRT4 ASAP3 ELMOD3 CEP95 PES1 OSBPL5 CCDC32 UMPS TRNT1 BABAM1 EOLA2 NTHL1 FDXR HERC1 ANAPC11 RAP1B DDX46 SNRPD3 SNX25 CNOT8 TRERF1 UBXN1 ACOX1 P4HB CREB3L4 PAXIP1 MUS81 NOAZFP PLAU ZHX3 PLCD4 SHMT2 ERCC3 POP4 QTRT2 SRSF1 ASPSCR1 RANBP3 GNL3 BRCA1 ZNF821 WDR26 INIP CEP170 SUMF2 DYNC2I1 TMCO6 PSMD6 EXOSC1 TSC2 POR ALG1 PIDD1 SSX2IP FXR2 NALCN NT5C2 CEP78 PSTK APEX1 PARL ZSCAN9 VCL EIF2B5 MED22 TENT5A TOM1 TTLL4 MAT2B ACO2 MEN1 ZNF585B RPS26 CCDC78 IPO4 HACL2 GPRASP3 DDX56 METTL17 CENPC CCDC91 MTX1 FAM219A ROGDI IRF2BP2 KIF2A FAM185A ERCC8 PCNX4 ATP2C1 SNX14 SLC9A6 TSEN34 ESPL1 ITGB1BP1 ZSCAN25 CENPT ADGRG2 PRMT5 MRPS11 LETM2 FBXL12 TUBG1 CCNQ DEPDC1 LCLAT1 AFDN PCBP3 ALG6 CSPP1 NDUFS8 USP32 GOT2 CNBP ZNF33A BRWD1 NUB1 HAGHL NCBP3 EFHC1 RCN1 NELFE FBXO3 JADE2 TWNK NRG4 HNRNPH3 MAN1B1 COX7C YDJC MYO9B RELL2 ATPSCKMT ILKAP FUS KRI1 VAMP7 CCDC125 CWC25 ZDHHC4 DEF8 ENTR1 LIN54 PEX1 YAP1 CABYR PRKCSH C14orf93 LRCH3 INPP4A EPB41L2 EMC1 DDX47 TP53I3 BLTP1 EHMT1 COA1 SMC4 DST SLC33A1 NUCB1 NABP1 UBE2I METTL4 TOP3A TRRAP NPHP3 TBL3 INPP5K ZNF221 TMEM147 ZNF276 CCNDBP1 FGFR1 INTS11 CLIP2 HGS EIF4ENIF1 ATP8B3 PRRC2C YTHDF2 DUS4L CASP3 DNAJC2 PSMC3 SUN2 RPS25 STRN4 UBE2D4 NDUFS5 RAB3IP CNOT6L ZNF653 SCN9A
